Paper: PMC5314866
Source: Rummagene, which extracts columns of genes from supplementary tables. Genes are given as human symbols even where the study used another organism, and not in the table's order.

Column: srep41903.nxml--Gene_name
Caption: exhibited differences of similar magnitude (differences greater than 5%) in terms of the β-values (**Table 2**)  Relevant genes holding obesity-related differentially methylated CpGs (DMCpGs) and its association with gene expressionNon-obeseSDFGFRL1NCAPH2PIP5K1APNKDPODXLPTPRCAPRSRC2SMAD3WDR45L
Genes (9): FGFRL1, NCAPH2, PIP5K1A, PNKD, PODXL, PTPRCAP, RSRC2, SMAD3, WDR45B

Column: srep41903-s1.xls-Table_S3_ADIPOSE_TISSUE_DMCpGs-Unnamed_3
Caption: Supplementary Data
Genes (2481): A2M, AAK1, ABCA4, ABCA8, ABCA9, ABCB1, ABCB6, ABCF3, ABHD10, ABHD16B, ABHD5, ABRACL, ABTB2, ACAD8, ACADSB, ACAP1, ACAP3, ACER2, ACKR3, ACKR5, ACP4, ACSF2, ACSL1, ACSM5, ACTB, ACTR3, ACY3, ADAM11, ADAM19, ADAMTS10, ADAMTS12, ADAMTS3, ADAMTS7, ADAMTSL1, ADAP1, ADAP2, ADARB2, ADAT1, ADCY4, ADCY5, ADCY6, ADCY7, ADCY9, ADCYAP1R1, ADD3, ADGRA1, ADGRA2, ADGRD1, ADGRE1, ADGRE3, ADGRG3, ADGRG5, ADGRG7, ADGRL3, ADH1C, ADHFE1, ADIRF, ADM, ADORA2A, ADORA2B, ADORA3, AFF1, AFF3, AFG2A, AGA, AGAP2, AGBL4, AGPAT3, AGPAT4, AGPAT5, AGPS, AGRN, AHCYL1, AHDC1, AHNAK, AHRR, AIG1, AIM2, AIP, AK1, AKAP1, AKAP10, AKNAD1, AKR1B1, AKR1D1, ALCAM, ALDH1A3, ALK, ALKAL1, ALOX5, ALOX5AP, ALPK3, ALPL, ALX1, ALX4, AMBP, AMMECR1L, AMOTL2, AMZ1, ANAPC10, ANGPT1, ANGPTL6, ANK3, ANKFN1, ANKFY1, ANKMY2, ANKRD11, ANKRD13A, ANKRD22, ANKRD23, ANKRD31, ANKRD33B, ANKRD37, ANKRD39, ANKRD44, ANKS1A, ANKS3, ANO10, ANO2, ANO7, ANO8, ANO9, ANP32A, ANPEP, ANXA2R, ANXA3, ANXA4, ANXA5, AOPEP, AP2A2, APBA1, APBB1IP, APMAP, APOBR, APOM, AQP11, AQP2, AQP5, AQP6, ARAP1, ARAP2, ARAP3, ARF4, ARF5, ARHGAP12, ARHGAP15, ARHGAP22, ARHGAP23, ARHGAP24, ARHGAP31, ARHGAP40, ARHGAP45, ARHGDIB, ARHGEF10, ARHGEF10L, ARHGEF12, ARHGEF15, ARHGEF17, ARHGEF18, ARHGEF28, ARHGEF3, ARID3A, ARID5A, ARID5B, ARL15, ARL3, ARL6IP5, ARMC2, ARMC9, ARMH1, ARPC5, ARRDC1, ARRDC2, ARSG, ART3, ASAP1, ASH1L, ASIC2, ASPSCR1, ASXL2, ATAD3C, ATF6, ATG14, ATG16L2, ATG4D, ATIC, ATOH8, ATP10A, ATP10D, ATP11B, ATP1B2, ATP6V0A2, ATP6V0D1, ATP8B4, ATP9A, ATPAF2, ATXN2, ATXN7L1, AVP, AZU1, B2M, B3GALT4, B3GNT2, B3GNT3, B4GALNT1, B4GALNT3, B4GALT6, B9D1, BAHCC1, BATF, BAZ1B, BCAR3, BCAT1, BCL2, BCL2L15, BCL9, BCO1, BDKRB1, BGLAP, BHLHE40, BICC1, BICDL1, BICRA, BIN2, BLOC1S1, BLTP3A, BLVRA, BMP3, BMPER, BMPR2, BNC1, BNC2, BOC, BOK, BOP1, BORCS5, BPI, BRD3, BRDT, BRF1, BRSK1, BSN, BST2, BTBD10, BTBD16, BTBD18, BTBD19, C10orf88, C11orf24, C11orf42, C11orf52, C11orf87, C11orf91, C14orf180, C16orf54, C17orf75, C19orf38, C1GALT1, C1QA, C1QTNF4, C1QTNF7, C1QTNF9, C1orf159, C1orf162, C1orf174, C1orf185, C1orf216, C1orf54, C20orf202, C2CD2L, C2orf76, C3AR1, C4BPA, C4orf51, C5AR1, C5AR2, C6orf132, C6orf89, C8orf58, CA4, CA5A, CA6, CABCOCO1, CABIN1, CACHD1, CACNA1B, CACNA2D1, CACNA2D3, CACNA2D4, CACUL1, CALCB, CALHM1, CALHM4, CALHM6, CALR, CAMK4, CAMP, CAMTA1, CAPG, CAPN1, CAPN12, CAPN14, CAPN15, CAPN5, CAPZA1, CAPZB, CARD10, CARD11, CARD8, CARMIL2, CARS2, CASQ1, CATSPERB, CAVIN1, CAVIN2, CAVIN3, CBFA2T3, CBLB, CBS, CBX4, CBX5, CCDC102A, CCDC12, CCDC149, CCDC170, CCDC27, CCDC33, CCDC54, CCDC57, CCDC85A, CCDC88B, CCDC88C, CCDC89, CCDC92, CCDC93, CCL1, CCL16, CCL2, CCL22, CCL24, CCL25, CCN1, CCN2, CCND1, CCND2, CCNJL, CCNO, CCR7, CCSER2, CD101, CD177, CD180, CD1B, CD22, CD28, CD300E, CD300LB, CD300LD, CD38, CD3E, CD48, CD5, CD6, CD80, CD81, CD84, CD93, CDA, CDC42BPB, CDC42EP1, CDC42EP2, CDC42EP3, CDC42EP4, CDC42EP5, CDC6, CDH1, CDH15, CDH3, CDH5, CDH9, CDK14, CDK15, CDK2AP1, CDKL2, CDR2, CDRT4, CDX1, CEACAM3, CEACAM8, CEBPE, CELF6, CELSR1, CEP20, CEP41, CERK, CERS6, CETP, CFAP119, CFAP251, CFAP410, CFAP46, CFAP61, CFAP74, CFAP92, CFDP1, CGA, CGNL1, CHCHD2, CHD6, CHD9, CHI3L1, CHIT1, CHL1, CHMP4B, CHN2, CHRM1, CHRM3, CHRNA6, CHRNB2, CHRNE, CHST1, CHST11, CHST12, CHST2, CHST3, CHSY1, CIAO3, CIBAR2, CIMIP1, CIPC, CISD3, CIT, CITED4, CLASRP, CLDN6, CLDN9, CLEC12B, CLEC3B, CLEC9A, CLIC1, CLIP3, CLIP4, CLMB, CLMN, CLNK, CLOCK, CLPB, CLSTN2, CLTC, CMIP, CMTM2, CMYA5, CNBD2, CNGA1, CNGB3, CNIH1, CNIH3, CNOT12, CNOT6L, CNOT9, CNPY3, CNR2, CNTN4, CNTNAP2, COG7, COL15A1, COL23A1, COL26A1, COL28A1, COL4A1, COL5A1, COL5A2, COL9A2, CORO1A, CORO1C, CORO2B, COTL1, COX10, COX19, COX7A1, CPA2, CPA3, CPAMD8, CPAP, CPD, CPEB1, CPEB3, CPLX1, CPM, CPNE2, CPNE4, CPNE5, CPOX, CPQ, CPSF3, CPT2, CRABP1, CRADD, CRB1, CREB3L1, CREB3L2, CRIM1, CRIP2, CRISPLD2, CRLF3, CRTAM, CRYBB1, CRYGD, CRYGN, CRYL1, CS, CSGALNACT2, CSRNP1, CST7, CTDSPL2, CTNND2, CTRB2, CTSW, CTSZ, CTTNBP2, CUEDC1, CUL3, CUX2, CX3CL1, CXCL3, CXCL8, CXCR1, CXXC5, CYB5R2, CYB5R4, CYFIP1, CYGB, CYP1A2, CYP27C1, CYP2W1, CYRIA, CYSTM1, CYTH4, CYTIP, D2HGDH, DAAM1, DAB2, DAB2IP, DACT2, DACT3, DAGLA, DAO, DAP, DAPK2, DAPP1, DBF4B, DCAF12, DCDC1, DCDC2, DCHS1, DCK, DCLK1, DCP1A, DCTN2, DCUN1D2, DDAH1, DDAH2, DDX10, DECR1, DEDD2, DEF6, DEGS2, DENND11, DENND1C, DENND2B, DENND2D, DENND3, DENND5A, DENND6B, DGKA, DGKI, DHH, DHODH, DHRS4L2, DHRS7, DHX34, DHX58, DIP2B, DIP2C, DIS3L2, DISP2, DIXDC1, DLC1, DLGAP2, DMGDH, DMRT1, DMXL1, DNAH1, DNAH11, DNAH17, DNAH6, DNAI2, DNAJB13, DNAJB6, DNAJC5, DNAL1, DNALI1, DNASE1L3, DNASE2, DNMBP, DOCK1, DOCK10, DOCK2, DOCK3, DOCK4, DOCK5, DOCK8, DOK1, DOK2, DOK4, DPEP2, DPF3, DPP10, DPP4, DPPA4, DPY19L1, DPYSL2, DPYSL3, DQX1, DRC10, DRD4, DRGX, DUS2, DUSP1, DUSP2, DUSP22, DUSP5, DYNC1H1, DYNC1LI2, DYNC2I1, DYNC2I2, DYNLT2B, DYRK4, DZIP3, EBF1, EBF2, EBF3, ECE1, EDEM1, EEF1A2, EEF2K, EEPD1, EFCAB13, EFHB, EFHD1, EFHD2, EFNA2, EFNB2, EGFLAM, EGLN1, EGR3, EHBP1L1, EHD1, EHD2, EHD4, EIF2B1, EIF2B5, EIF3G, EIF3H, EIPR1, ELANE, ELAPOR1, ELF1, ELFN2, ELK3, ELL2, ELMO1, ELOVL2, ELOVL5, ELSPBP1, EMID1, EMILIN3, EML5, EMP1, EMP2, EMP3, EN1, ENC1, ENGASE, ENO1, ENPP3, EOGT, EOMES, EP400, EPAS1, EPDR1, EPHA1, EPHA2, EPHA4, EPHA7, EPHB3, EPHB4, EPHX1, EPHX2, EPS8, EPX, ERC2, ERCC3, ERCC6, ERF, ERGIC1, ERI3, ERICH1, ERMARD, ERN1, ERO1B, ERP27, ESRP2, ESRRA, ETHE1, ETS1, ETS2, ETV6, EVA1A, EVL, EVPLL, EXD3, EXOC3L4, EXOC6, EXOC6B, EXPH5, EXT1, EYA3, F10, F12, F2R, F2RL1, FABP4, FAM107B, FAM110B, FAM114A1, FAM117A, FAM120B, FAM13A, FAM161B, FAM162A, FAM167A, FAM171A1, FAM171A2, FAM174B, FAM178B, FAM194C, FAM219A, FAM219B, FAM234A, FAM234B, FAM241A, FAM241B, FAM53B, FAM78A, FAM81A, FAM81B, FANCA, FAP, FAR2, FARP1, FARP2, FAT1, FBN1, FBN3, FBRSL1, FBXL14, FBXL18, FBXL7, FBXO36, FBXO42, FCER1G, FCHSD2, FCRL2, FCRL3, FCRLA, FCSK, FEM1B, FEZ1, FEZF2, FFAR2, FFAR4, FGD4, FGD6, FGF19, FGFBP2, FGR, FHAD1, FHIP1A, FHL2, FHOD3, FIGNL2, FILIP1, FLOT1, FLOT2, FLRT2, FLT1, FLT3, FMN1, FMNL1, FMNL2, FMO1, FMO2, FNBP1, FNDC1, FNDC7, FNIP2, FNTB, FOLR3, FOSL1, FOXC1, FOXF1, FOXF2, FOXJ1, FOXJ2, FOXK1, FOXK2, FOXN3, FOXO1, FOXP1, FPR3, FRK, FRMD4A, FRMD4B, FRMD8, FRY, FRZB, FSD1, FSIP1, FSTL1, FSTL3, FSTL4, FTO, FXYD7, FYCO1, FYN, FZD5, GABRD, GADL1, GAK, GALM, GALNS, GALNT10, GALNT15, GALNT18, GALNT2, GALNTL6, GALR3, GAPT, GAS7, GATA6, GATAD2B, GATB, GBE1, GBP4, GCNT2, GCNT4, GCSAML, GDF6, GDPD4, GDPD5, GEMIN5, GET1, GFI1, GFOD1, GFPT2, GHR, GIMAP1, GIMAP7, GIMAP8, GINS4, GJB2, GJC2, GLCE, GLI2, GLI3, GLIPR2, GLIS1, GLMN, GLUD1, GLYATL2, GMDS, GMEB2, GMFG, GMPR, GNA12, GNA15, GNAQ, GNB1, GNE, GNG11, GNG12, GNG2, GNG7, GNPNAT1, GOLGA3, GOLGA7B, GORASP2, GP5, GP9, GPC2, GPC6, GPR132, GPR158, GPR161, GPR176, GPR19, GPR25, GPR37L1, GPR55, GPR62, GPR65, GPR68, GPR84, GPSM3, GPX2, GRAMD1B, GRAMD4, GRAP2, GREM2, GRHL1, GRHL2, GRHL3, GRID1, GRID2, GRIK3, GRIN2D, GRK2, GRK5, GRM3, GRM4, GRN, GRTP1, GSAP, GSC, GSDMD, GSTA4, GSTP1, GTF3C1, GULP1, GZMA, H2AC11, H4C11, H4C12, H4C6, H6PD, HACL2, HAL, HAND1, HAPLN1, HAS1, HBEGF, HCAR1, HCRTR2, HDAC4, HDC, HEATR5B, HEBP1, HECA, HECTD4, HECW2, HELZ, HERC3, HEXD, HEXIM2, HGSNAT, HHLA2, HIP1, HIVEP2, HK2, HK3, HLA-DMA, HLA-DMB, HLA-DOB, HLA-DPA1, HLA-DPB1, HLA-DQA2, HLA-DRA, HLA-E, HLCS, HLF, HLX, HMCN1, HMG20A, HMGA2, HMGB1, HOXA10, HOXA2, HOXA3, HOXA4, HOXA7, HOXA9, HOXB1, HOXB4, HOXB8, HOXC10, HOXC4, HOXD1, HOXD3, HOXD4, HOXD9, HPCAL4, HPF1, HPGDS, HPS3, HRC, HRCT1, HRH1, HRH2, HS6ST1, HSD17B8, HSF2BP, HSF5, HSH2D, HSPA12B, HSPBAP1, HSPG2, HTR3B, HTRA1, HUNK, IBA57, ICAM3, ICMT, ID4, IDO2, IER5, IFFO2, IFI16, IFI44L, IFIT1, IFIT1B, IFNGR2, IFRD1, IGDCC3, IGDCC4, IGF1R, IGF2BP3, IGF2R, IGFBP2, IGFBP4, IGFBP7, IGFLR1, IGLON5, IGSF10, IKZF1, IL10, IL11RA, IL12RB2, IL17RA, IL18, IL1A, IL1B, IL1R1, IL1R2, IL22RA1, IL27, IL2RA, IL31RA, IL33R, IL36R, IL40, ILDR2, IMMP2L, INHBA, INMT, INPP5A, INPP5B, INSYN1, INTS1, INTU, IPMK, IPO11, IQCH, IQGAP2, IQGAP3, IQSEC1, IRAG2, IRAK2, IRF2, IRF6, IRF8, IRGQ, IRS1, IRX6, ISL2, ITCH, ITGA1, ITGA11, ITGA2, ITGA2B, ITGA4, ITGAE, ITGB3, ITGB5, ITGB7, ITK, ITPKB, ITPR2, ITPRIP, JADE2, JAK1, JAK3, JAKMIP3, JAM2, JAML, JARID2, JCAD, JOSD1, KAT6B, KATNAL1, KATNAL2, KATNIP, KBTBD11, KCNE1, KCNE3, KCNIP1, KCNJ12, KCNK12, KCNK2, KCNK3, KCNK5, KCNQ1, KCTD16, KCTD5, KDM4A, KDM4B, KIAA0319L, KIAA0513, KIAA0753, KIAA1549L, KIAA1614, KIF13B, KIF1B, KIF26B, KIF5C, KIF6, KIN, KIRREL1, KL, KLB, KLF13, KLF5, KLF7, KLHDC8B, KLHL14, KLHL21, KLHL23, KLHL25, KLHL26, KLHL29, KLHL30, KLHL31, KLHL33, KLHL41, KLHL6, KLKB1, KLRG1, KMO, KNDC1, KPNB1, KREMEN1, KRT1, KRT2, KRT222, KRT23, KRT32, KRT40, KRT77, KRTAP3-1, KSR1, KY, LACTB2, LAG3, LAMB1, LAMC1, LAPTM5, LARP4B, LARS2, LASP1, LCE3A, LCK, LCP1, LCP2, LDLR, LDLRAD3, LDLRAP1, LEAP2, LETM1, LFNG, LGALS1, LGALS2, LGALS3, LGALS4, LGALS9B, LGALS9C, LGI4, LHFPL2, LIAT1, LIMD1, LIME1, LIMK1, LIPN, LMAN2, LMCD1, LMF1, LMNB2, LMNTD1, LMO2, LMO7, LMOD3, LMTK1, LMTK2, LMTK3, LMX1A, LNX1, LONP1, LOXL1, LOXL4, LPCAT1, LPIN1, LPP, LRBA, LRCH4, LRFN3, LRGUK, LRMDA, LRP1, LRP11, LRP2, LRP5, LRPAP1, LRRC25, LRRC28, LRRC55, LRRC71, LRRC8C, LRRFIP1, LRRK1, LRRN4CL, LSAMP, LSM2, LSM4, LSP1, LTBP2, LTN1, LVRN, LYL1, LYPLA2, M1AP, MAB21L3, MACC1, MACF1, MACIR, MACROD1, MAJIN, MALSU1, MAMDC2, MAML1, MAML2, MAML3, MAN1C1, MAN2B1, MAP1LC3B2, MAP2K1, MAP2K2, MAP3K1, MAP3K20, MAP3K5, MAP3K6, MAP3K7CL, MAP3K8, MAP7, MAPKAPK3, MARCO, MAS1L, MATK, MATN1, MBOAT2, MBTPS1, MC4R, MCC, MCEMP1, MCM2, MCPH1, MCU, ME1, MEAF6, MEAK7, MECOM, MED13L, MED21, MED26, MED29, MEDAG, MEF2D, MEFV, MEIS1, MEPCE, MERTK, MEST, METAP1D, METTL21C, METTL22, METTL24, MEX3A, MFSD11, MFSD6, MGAT3, MGAT5, MGMT, MGP, MICAL2, MICALL2, MICOS10, MICU2, MIGA1, MIMS2, MINDY4, MISP, MITF, MKLN1, MLIP, MMP27, MMP7, MMRN1, MNAT1, MOB3A, MOB3B, MORN3, MPEG1, MPHOSPH9, MPL, MPO, MPP4, MPP7, MPZL3, MR1, MRAP2, MRC2, MREG, MRGPRX2, MROH6, MRPL14, MRPL38, MRPL58, MRPS15, MRPS28, MRPS30, MRPS7, MRTFA, MS4A4A, MS4A8, MSANTD3, MSC, MSI2, MSRB1, MSX1, MSX2, MTFMT, MTG2, MTHFD1L, MTHFR, MTMR12, MTMR7, MTSS1, MUSTN1, MVB12B, MXRA8, MYADML2, MYCBP2, MYH10, MYL10, MYLK4, MYO10, MYO16, MYO1A, MYO1D, MYO1F, MYO1G, MYO7B, MYOM2, MYOZ2, MYT1L, N4BP3, NAA25, NACC2, NADK, NAGK, NANOG, NAPA, NAPB, NAPG, NAV1, NAV3, NBEA, NBEAL2, NCAN, NCKAP1L, NCLN, NCOA2, NCR2, NDST1, NDUFAF1, NDUFS6, NDUFS8, NEBL, NECAB2, NECTIN4, NEDD9, NEK9, NELFB, NEO1, NEURL1B, NEURL3, NEXN, NFE2L1, NFE2L3, NFIB, NFIX, NFKBIE, NHERF1, NHSL1, NHSL3, NIBAN1, NIBAN3, NID1, NID2, NINJ2, NINL, NIPAL1, NIPAL3, NKAIN2, NKG7, NKX3-2, NLGN2, NLK, NLRC3, NLRC5, NLRP12, NME6, NME9, NMNAT1, NMNAT3, NMT1, NMT2, NMUR2, NNMT, NOC2L, NOCT, NOD1, NOD2, NOP14, NOP58, NOS3, NOSIP, NOTCH1, NOTCH2, NOTCH3, NOTCH4, NPEPPS, NPHP4, NPR3, NQO2, NR2E1, NR2F1, NR2F2, NR2F6, NR4A2, NRF1, NRN1, NRROS, NSMCE2, NT5DC1, NT5E, NTM, NTN1, NTNG2, NUAK1, NUCB2, NUCKS1, NUDT3, NUMA1, NUP153, NUP210, NUTF2, NXN, NXPH2, NXPH4, OCSTAMP, ODAD4, OGFR, OLFM1, OLFM2, OLFM4, OLFML2B, OLFML3, OMA1, OR2T33, OR6S1, OR7C1, OR8B12, OR8B8, ORAI1, ORC5, ORMDL3, OSBPL10, OSM, OSR1, OTUD7A, OTULIN, OTX1, OVCH1, OXER1, OXR1, P2RX1, P2RX4, PACC1, PACSIN1, PADI2, PADI4, PAG1, PALD1, PANK3, PAPLN, PAPPA2, PAPSS1, PARD3, PARP1, PARP10, PARP12, PARP4, PARVA, PATL1, PBX1, PBX2, PBXIP1, PCDH7, PCDHB16, PCDHB3, PCGF3, PCMTD1, PCNT, PCOLCE, PCP2, PCSK5, PDCD1LG2, PDE1C, PDE3A, PDE3B, PDE4DIP, PDE6H, PDE7B, PDGFRB, PDLIM1, PDLIM2, PDZD2, PDZD7, PDZK1IP1, PDZRN3, PEAK1, PEBP4, PELI2, PEMT, PER2, PFKFB3, PFKFB4, PFKP, PGAM1, PGAM2, PGCKA1, PGD, PGGT1B, PGLYRP4, PGM1, PGS1, PHACTR1, PHAF1, PHC3, PHF3, PHGDH, PHKG1, PHLDA3, PI15, PI16, PI3, PIAS1, PIEZO1, PIEZO2, PIGB, PIGL, PIGR, PIK3CA, PIK3CD, PIK3CG, PIK3R1, PIK3R2, PIK3R6, PIM1, PINX1, PIP4K2A, PIP4K2B, PIP5K1C, PIPOX, PITPNA, PITPNM2, PITX1, PKD1L2, PKD2L1, PKDCC, PLA2G5, PLCB2, PLCD3, PLCD4, PLCH1, PLCXD3, PLD4, PLEK, PLEKHA2, PLEKHA6, PLEKHA7, PLEKHF1, PLEKHG7, PLEKHH2, PLEKHH3, PLEKHM3, PLEKHO2, PLIN5, PLPPR3, PLXDC1, PLXDC2, PLXNA1, PLXNA2, PLXNC1, PLXND1, PNKD, PNOC, PNP, PNPLA2, PNPLA8, POLD3, POLE, POLR1D, POLR2D, POMT2, POP7, POR, POU2AF2, POU2F1, POU2F2, POU6F1, PPARGC1A, PPDPFL, PPM1F, PPM1L, PPP1R12C, PPP1R14A, PPP1R15A, PPP1R16B, PPP1R1B, PPP1R1C, PPP1R3B, PPP1R3E, PPP1R7, PPP2R3A, PPP3CC, PPP4R2, PRAG1, PRAM1, PRDM11, PRDM2, PRDM8, PRG2, PRICKLE2, PRKAG2, PRKAR2B, PRKCA, PRKCE, PRKCQ, PRKCZ, PRKRIP1, PRLR, PRODH, PROX1, PRPF8, PRR15L, PRR16, PRR5L, PRRT1, PRSS3, PRTN3, PRUNE2, PSTPIP1, PSTPIP2, PTCD3, PTDSS1, PTDSS2, PTGDR, PTGDR2, PTGER4, PTGFRN, PTGIS, PTH1R, PTK6, PTPN6, PTPN7, PTPRCAP, PTPRG, PTTG1IP, PTX4, PUS7, PXDN, PXK, PYM1, PYROXD2, PYY, QSER1, QSOX2, QTGAL, R3HCC1, R3HDM2, R3HDM4, RAB11FIP4, RAB17, RAB19, RAB20, RAB27A, RAB30, RAB31, RAB3C, RAB3D, RAB3IL1, RAB40B, RAB40C, RAB6B, RAB7A, RAB8B, RACK1, RAD52, RAD54L2, RADIL, RAI1, RALA, RALBP1, RAMP1, RAPGEF1, RARA, RASA3, RASAL3, RASD1, RASGEF1A, RASGEF1B, RASIP1, RASL10B, RASSF4, RB1, RBFA, RBM20, RBM33, RBM47, RBPJL, RCAN3, RCBTB2, RCN3, RCOR1, RCSD1, RDH5, REEP3, REEP4, RFFL, RFT1, RFTN1, RFX4, RFX8, RGCC, RGL1, RGS1, RGS10, RGS14, RGS2, RGS22, RGS6, RGS7, RHBDL2, RHBDL3, RHO, RHOBTB3, RHOF, RHOG, RHOH, RIC8B, RIIAD1, RILP, RILPL1, RIN2, RIN3, RINL, RIPK2, RNASE2, RNASE3, RNASEH2C, RNASET2, RND2, RNF130, RNF144A, RNF144B, RNF150, RNF166, RNF167, RNF169, RNF207, RNF217, RNF220, RNF44, ROBO1, ROBO4, ROCK2, ROGDI, ROPN1L, ROR2, RORA, RP1L1, RPA2, RPH3AL, RPN1, RPRM, RPS18, RPS6KA1, RPS6KA2, RPS6KB2, RRAGD, RRM2B, RSAD1, RSAD2, RSPO3, RSPRY1, RSRC1, RTN4RL1, RTN4RL2, RUNX1, RUNX1T1, RUNX3, RUSC2, RXRA, RYBP, S100A10, S100A3, S100A5, S100A7A, S100A8, S100A9, S100B, S100P, S100Z, S1PR2, S1PR4, SACK1E, SACS, SAMD11, SAMD12, SAMD14, SAMD4B, SAMHD1, SAMM50, SAMSN1, SARM1, SAV1, SBF1, SBF2, SBNO2, SCAMP2, SCARB2, SCFD2, SCHIP1, SCIMP, SCML4, SCN2B, SCN8A, SCNN1A, SCRT2, SCUBE1, SDE2, SDHAF3, SDK1, SDK2, SDR42E1, SEC22A, SECTM1, SEL1L3, SELENBP1, SELENOW, SELPLG, SEMA3C, SEMA3E, SEMA5B, SEMA6B, SEPHS1, SERGEF, SERP2, SERPINB13, SERPINB6, SERTAD2, SETD1A, SETD1B, SETD2, SFRP2, SFT2D1, SFTPD, SGK1, SGMS1, SGPP2, SH2B2, SH2D1B, SH2D3C, SH2D4A, SH2D7, SH3BP4, SH3BP5L, SH3PXD2A, SH3PXD2B, SH3RF2, SH3RF3, SH3TC1, SH3TC2, SHANK1, SHANK2, SHB, SHD, SHISA3, SHISAL2A, SHKBP1, SHQ1, SHROOM1, SHROOM3, SIAH3, SIGLEC12, SIGLEC9, SIK1, SIK2, SIM1, SIPA1L1, SIPA1L3, SIX2, SIX5, SKAP2, SKI, SLAMF1, SLAMF6, SLAMF7, SLC10A5, SLC10A6, SLC11A1, SLC11A2, SLC12A7, SLC12A9, SLC15A4, SLC16A1, SLC16A4, SLC17A7, SLC17A9, SLC19A1, SLC1A2, SLC1A7, SLC22A11, SLC22A4, SLC22A5, SLC22A8, SLC24A2, SLC25A10, SLC25A18, SLC25A2, SLC25A20, SLC25A30, SLC27A1, SLC27A3, SLC29A3, SLC2A1, SLC2A5, SLC2A8, SLC35D1, SLC35F6, SLC38A2, SLC38A7, SLC38A9, SLC39A2, SLC40A1, SLC43A1, SLC43A2, SLC44A2, SLC45A1, SLC45A4, SLC47A1, SLC4A11, SLC4A7, SLC5A4, SLC5A5, SLC60A1, SLC68A1, SLC6A1, SLC6A18, SLC6A7, SLC7A11, SLC7A5, SLC8A1, SLC8A2, SLC9A1, SLC9A2, SLC9A3, SLC9A9, SLC9D1, SLCO4A1, SLIT1, SLIT2, SLIT3, SLX4, SLX9, SMAD3, SMAD7, SMCO4, SMIM11, SMYD5, SNAP47, SND1, SNPH, SNRPF, SNTB2, SNX22, SNX29, SNX33, SNX8, SOAT2, SOBP, SOCS6, SOD3, SORBS2, SORCS2, SORD, SORL1, SOX5, SOX7, SOX9, SP2, SP9, SPACA6, SPAG16, SPART, SPATS1, SPATS2, SPC24, SPEG, SPEM2, SPIDR, SPMIP2, SPMIP3, SPNS3, SPOCD1, SPOCK1, SPON1, SPOPL, SPPL2A, SPRED2, SPRYD3, SPRYD4, SPSB4, SPTBN1, SRCIN1, SRGAP1, SRGN, SRRM1, SRSF3, SRSF4, SRSF7, SSC5D, SSR3, SSTR3, SSUH2, ST14, ST18, ST3GAL2, ST3GAL6, ST6GALNAC2, ST8SIA1, ST8SIA6, STAG1, STAP1, STARD13, STARD7, STAT4, STAT5A, STBD1, STC2, STIM1, STING1, STK10, STK17A, STK17B, STK24, STK32C, STK38L, STK40, STN1, STON1-GTF2A1L, STOX2, STX11, STX6, STX8, STYK1, STYXL1, SUCLG1, SUCLG2, SUCNR1, SUFU, SUMO3, SUN2, SUPT3H, SUSD1, SUSD4, SUSD6, SVIL, SWAP70, SWSAP1, SYN2, SYNDIG1, SYNGAP1, SYNJ2, SYT11, SYT9, SYTL1, SYTL3, TACC1, TACC3, TADA3, TAF4, TAFA2, TAMALIN, TANGO6, TAOK1, TAOK3, TARBP1, TARM1, TAS2R40, TASP1, TATDN2, TBC1D1, TBC1D10C, TBC1D16, TBC1D2, TBC1D20, TBC1D22A, TBC1D22B, TBC1D9, TBCD, TBL1XR1, TBPL1, TBX15, TBX2, TBX4, TCF23, TCF7L1, TCHH, TCN1, TCP11L2, TDP2, TEAD1, TEAD3, TEC, TEKTIP1, TELO2, TEN1, TENM2, TENM4, TENT4A, TERF2IP, TEX2, TEX26, TEX30, TFB1M, TFPI2, TG, TGFB1, TGFB3, TGFBI, TGFBR3, TGOLN2, THBS1, THBS2, THNSL1, THY1, TIE1, TIFAB, TIMMDC1, TIMP2, TINAG, TIPARP, TIPE2, TK1, TK2, TLCD3A, TLK1, TLN1, TLN2, TLNRD1, TLR1, TMA16, TMC1, TMCC3, TMEM100, TMEM141, TMEM144, TMEM150B, TMEM154, TMEM156, TMEM184B, TMEM190, TMEM216, TMEM243, TMEM245, TMEM252, TMEM263, TMEM266, TMEM273, TMEM52B, TMEM63A, TMEM87A, TMEM97, TMPRSS9, TMTC1, TNF, TNFAIP8, TNFRSF10A, TNFRSF10C, TNFRSF13B, TNFRSF17, TNFRSF1A, TNFRSF4, TNFRSF8, TNFRSF9, TNFSF4, TNFSF8, TNIP1, TNK1, TNK2, TNR, TNRC18, TNRC6B, TNS1, TNS3, TNXB, TOLLIP, TOP1MT, TOP2B, TP73, TPCN2, TPM3, TPM4, TPPP, TPRA1, TPST1, TRABD, TRABD2A, TRAF1, TRAF2, TRAF3IP3, TRAK1, TRAM2, TRARG1, TREML1, TREML2, TRERF1, TRIB1, TRIB3, TRIM11, TRIM2, TRIM22, TRIM26, TRIM27, TRIM35, TRIM38, TRIM40, TRIM66, TRIM8, TRIO, TRIP10, TRMO, TRMT6, TRMT9B, TROAP, TRPC1, TRPM1, TRPM2, TRPS1, TRPV2, TRPV3, TSBP1, TSHZ1, TSHZ2, TSKU, TSNARE1, TSPAN1, TSPAN12, TSPAN18, TSPAN32, TSPAN5, TTC22, TTC24, TTC29, TTC7A, TTF2, TTLL5, TTLL8, TTYH2, TUB, TUBA1A, TUBGCP3, TUSC2, TUT7, TVP23A, TWIST1, TXNDC11, TXNRD2, UBAC1, UBE2E3, UBE2F, UBE2QL1, UBLCP1, UBR4, UBTD1, UCK2, UCN, UNC119B, UNC13D, UNC5D, UNC93B1, UNKL, USP22, USP24, USP38, USP43, USP46, USP50, UST, UTP25, UTRN, UTS2R, UVRAG, UXS1, VAC14, VAMP8, VANGL2, VAV1, VAV3, VAX2, VENTX, VEZT, VGLL4, VIPR2, VMP1, VNN1, VNN2, VOPP1, VPREB1, VPS25, VPS35L, VPS37B, VPS37C, VPS45, VPS53, VRTN, VSTM1, VTI1A, VTI1B, VWA2, VWA3A, VWA3B, VWA7, VXN, WASF2, WASHC4, WDFY1, WDFY3, WDFY4, WDR20, WDR27, WDR45B, WDR49, WDR70, WDR73, WDR86, WFDC1, WFIKKN2, WHAMM, WIF1, WIZ, WNK1, WNK2, WNT11, WNT5A, WNT5B, WNT6, WNT8B, WWC2, WWOX, WWP1, XIRP1, XKR6, XPO6, XXYLT1, YARS2, YBEY, YIF1A, YJEFN3, YPEL2, YWHAG, ZBTB12, ZBTB2, ZBTB38, ZBTB39, ZBTB45, ZBTB46, ZBTB7B, ZC2HC1A, ZC3H12A, ZC3H3, ZC3H4, ZC3HAV1, ZCCHC24, ZCCHC3, ZCCHC4, ZCCHC8, ZDHHC1, ZDHHC18, ZDHHC24, ZFAND2B, ZFAND3, ZFAT, ZFC3H1, ZFP14, ZFP36L1, ZFPM1, ZFPM2, ZHX2, ZIC5, ZNF106, ZNF124, ZNF143, ZNF148, ZNF212, ZNF267, ZNF337, ZNF34, ZNF354B, ZNF366, ZNF385D, ZNF423, ZNF488, ZNF516, ZNF532, ZNF536, ZNF549, ZNF593, ZNF598, ZNF608, ZNF609, ZNF668, ZNF689, ZNF697, ZNF704, ZNF710, ZNF718, ZNF783, ZNF790, ZNF791, ZNF792, ZNF827, ZNF831, ZNF862, ZNFX1, ZNRF1, ZNRF2, ZSCAN25, ZSWIM6, ZYG11B
